Paper: PMC8494841
Source: Rummagene, which extracts columns of genes from supplementary tables. Genes are given as human symbols even where the study used another organism, and not in the table's order.

Column: 41598_2021_99310_MOESM2_ESM.xlsx-Table_S21-Unnamed_11; 41598_2021_99310_MOESM2_ESM.xlsx-Table_S22-Unnamed_11; 41598_2021_99310_MOESM2_ESM.xlsx-Table_S23-Unnamed_11; 41598_2021_99310_MOESM2_ESM.xlsx-Table_S24-Unnamed_6; 41598_2021_99310_MOESM2_ESM.xlsx-Table_S25-Unnamed_2
Caption: (p = 1.9e−06 and p = 4.53e−03, respectively [Bonferroni corrected]) (Fig. 1a,b, supplementary tables **S1**)  Supplementary Information 2
Genes (25): ABCA7 ADAM10 AGBL2 AMBRA1 BIN1 CASS4 CD2AP CD33 CDCP1 CHRNA2 CLU CR1 ECHDC3 FERMT2 GPRC5B HBEGF HLA-DRA IKZF1 KIF21B LACTB2 MS4A4E MTSS2 PTK2B SLC24A4 SPI1

Column: 41598_2021_99310_MOESM2_ESM.xlsx-Table_S21-Unnamed_12; 41598_2021_99310_MOESM2_ESM.xlsx-Table_S22-Unnamed_12; 41598_2021_99310_MOESM2_ESM.xlsx-Table_S23-Unnamed_12; 41598_2021_99310_MOESM2_ESM.xlsx-Table_S25-Unnamed_3
Caption: (p = 1.9e−06 and p = 4.53e−03, respectively [Bonferroni corrected]) (Fig. 1a,b, supplementary tables **S1**)  Supplementary Information 2
Genes (28): ABCA7 ADAM10 AGBL2 AMBRA1 BIN1 CASS4 CD2AP CD33 CDCP1 CHRNA2 CLU CR1 ECHDC3 FERMT2 FSIP2 GPRC5B HBEGF HLA-DQA2 HLA-DRA IKZF1 KIF21B LACTB2 MS4A4E NQO1 PICALM PTK2B SLC24A4 SPI1

Column: 41598_2021_99310_MOESM2_ESM.xlsx-Table_S28-Unnamed_2
Caption: (p = 1.9e−06 and p = 4.53e−03, respectively [Bonferroni corrected]) (Fig. 1a,b, supplementary tables **S1**)  Supplementary Information 2
Genes (107): ADCY2 AKAP6 ARPP21 ATP2A1 AUTS2 BCL11A BRWD1 CACNA1I CACNA2D2 CALN1 CDC42 CELF1 CEP57 CLSTN2 CSE1L CWC22 DBN1 DCC DDN DHRS11 DOCK2 EEA1 ERCC4 ESRRG EXOC4 FBXL17 FOXO3 FOXP1 GATAD2B GATB GBF1 GLCCI1 GPR26 GRID2 GRIN2A HABP4 HBEGF HCRTR1 HIGD1B HNRNPA1L3 IER5L IGSF9B IP6K2 IPO9 IVD JMJD1C LONRF2 LRRC14 LYZL1 MAST3 MEF2C METTL13 MGAT3 MYO6 NCAM1 NCAPG NDUFA2 NEGR1 NOVA1 PAM PCGF3 PDE4D PELI1 PITPNM2 PLCL1 PLCL2 PLK2 POU3F2 PREX1 PRKD1 PTCH1 PTPRF PTPRO PUS7 RBFOX1 RBL2 RBM39 RUNX1T1 SCG3 SEPTIN3 SGCZ SHISA9 SLC22A23 SLC39A8 SLC4A10 SLC7A6 SND1 SNX29 SORCS3 SORT1 ST3GAL3 TANK TEX44 TFDP2 TMEM160 TNRC6A TRAIP TRIM37 TSNARE1 TTC29 UQCC5 USP4 WRN ZBTB45 ZMIZ2 ZNF443 ZNF638

Column: 41598_2021_99310_MOESM2_ESM.xlsx-Table_S37-Unnamed_16
Caption: (p = 1.9e−06 and p = 4.53e−03, respectively [Bonferroni corrected]) (Fig. 1a,b, supplementary tables **S1**)  Supplementary Information 2
Genes (9): COXFA4 DCC ETV5 FOXL1 JAKMIP1 RNF144A TENM4 TMTC2 TPRG1

Column: 41598_2021_99310_MOESM2_ESM.xlsx-Table_S38-Unnamed_16
Caption: (p = 1.9e−06 and p = 4.53e−03, respectively [Bonferroni corrected]) (Fig. 1a,b, supplementary tables **S1**)  Supplementary Information 2
Genes (11): CNOT11 CNTN6 COXFA4 ETV5 JAKMIP1 LRRTM4 NUB1 RNF144A SLC39A12 TENM4 TPRG1
